Source: Rummagene, which extracts columns of genes from supplementary tables. Genes are given as human symbols even where the study used another organism, and not in the table's order.

Genes (4): LEP LEPR PCSK5 PCSK7
Column: cbm-20-438.pdf-5-Unnamed_0

Paper: PMC10291983
